Paper: PMC10353247
Source: Rummagene, which extracts columns of genes from supplementary tables. Genes are given as human symbols even where the study used another organism, and not in the table's order.

Column: 42523_2023_255_MOESM1_ESM.docx-8-Gene_Symbol
Caption: The observations made through DESeq2 analysis were confirmed by the indicspecies analysis (Supplementary Table **S1**)  Supplementary Material 1
Genes (13): ACTB, CCND1, CLDN1, GAPDH, HMGCL, HMGCS2, IGF1, IL10, IL1B, OCLN, TLR2, TLR4, TNF
